Paper: PMC13687596
Gene lists read by software from the paper's tables and supplementary files (Rummagene). Names were converted to human gene symbols, whatever the organism studied; row order is not kept.

Column: sj-xlsx-5-tmj-10.1177_03008916261438383.xlsx-ThreeWay_ByPatient-Gene
Genes (45): AKT1, ALK, AR, ARID1A, ARID2, BRAF, BRCA1, BRCA2, CCND3, CDH1, CDK6, CDKN2A, CHEK2, DNMT3A, EGFR, ERCC1, ERCC2, ESR1, FAT1, FBXW7, FGF14, FGFR3, GNAS, KIT, KMT2A, KRAS, LZTR1, MAP2K4, MET, MSH2, MTAP, MYC, NF1, NFE2L2, NRAS, PBRM1, PDGFRA, PIK3CA, PPM1D, RAD21, RET, RICTOR, SMAD4, TFRC, TP53
